Paper: PMC9574515
Source: Rummagene, which extracts columns of genes from supplementary tables. Genes are given as human symbols even where the study used another organism, and not in the table's order.

Column: mmc1.xls-TF1_chronic_5_ngml_GM-CSF-Target_Gene_Symbol; mmc1.xls-TF1_0_min_GM-CSF-Target_Gene_Symbol; mmc1.xls-TF1_10_min_GM-CSF-Target_Gene_Symbol; mmc1.xls-TF1_120_min_GM-CSF-Target_Gene_Symbol; mmc1.xls-THP1_0_min_GM-CSF-Target_Gene_Symbol; and 7 more
Caption: Supporting Table 1
Genes (710): ABTB1, AHR, AIRE, AMBRA1, AMFR, ANAPC1, ANAPC10, ANAPC11, ANAPC13, ANAPC2, ANAPC4, ANAPC5, ANAPC7, ANKIB1, AREL1, ARIH1, ARIH2, ARK2C, ARNT, ASB1, ASB10, ASB11, ASB12, ASB13, ASB14, ASB15, ASB16, ASB17, ASB18, ASB2, ASB3, ASB4, ASB5, ASB6, ASB7, ASB8, ASB9, ATG10, ATG16L1, ATG3, ATXN3, ATXN3L, AURKA, BACH1, BACH2, BAP1, BARD1, BCL6B, BFAR, BIRC2, BIRC3, BIRC6, BIRC7, BMI1, BRAP, BRCA1, BRCC3, BRWD1, BTBD1, BTRC, CADPS2, CBL, CBLB, CBLC, CBLL1, CBLL2, CBX4, CCIN, CCNB1IP1, CCNF, CDC16, CDC20, CDC23, CDC26, CDC27, CDC34, CDCA3, CHFR, CIAO1, CISH, CNOT4, COP1, COPS5, CORO7, CRBN, CREBBP, CSH1, CUL1, CUL2, CUL3, CUL4A, CUL4B, CUL5, CUL7, CUL9, CYLC2, CYLD, DAZ2, DCAF1, DCAF10, DCAF11, DCAF12, DCAF13, DCAF15, DCAF16, DCAF17, DCAF4, DCAF5, DCAF6, DCAF7, DCAF8, DCUN1D1, DCUN1D2, DCUN1D3, DDB1, DDB2, DTL, DTX1, DTX2, DTX3, DTX3L, DTX4, DZIP3, E4F1, EED, ELOB, ELOC, ENC1, EP300, ERCC8, F9, FANCL, FBH1, FBXL12, FBXL14, FBXL15, FBXL19, FBXL2, FBXL3, FBXL4, FBXL5, FBXL6, FBXL7, FBXL8, FBXO10, FBXO11, FBXO17, FBXO2, FBXO21, FBXO22, FBXO24, FBXO25, FBXO27, FBXO3, FBXO30, FBXO31, FBXO32, FBXO33, FBXO4, FBXO40, FBXO42, FBXO44, FBXO45, FBXO6, FBXO7, FBXO8, FBXO9, FBXW10, FBXW11, FBXW2, FBXW5, FBXW7, FBXW8, FEM1B, FOXD4L4, FUS, FZR1, G2E3, GAN, GNB2, GPR50, GRWD1, HACE1, HDAC4, HECTD1, HECTD2, HECTD3, HECTD4, HECW1, HECW2, HERC1, HERC2, HERC3, HERC4, HERC5, HERC6, HLTF, HOXB4, HUWE1, IFNA10, IRAK1, IRAK4, IRF2BP1, IRF2BPL, ITCH, JOSD1, JOSD2, KAT2B, KATNB1, KBTBD11, KBTBD12, KBTBD13, KBTBD2, KBTBD3, KBTBD6, KBTBD7, KBTBD8, KCMF1, KCTD10, KCTD11, KCTD13, KCTD21, KCTD5, KCTD6, KDM2B, KEAP1, KLHL1, KLHL10, KLHL12, KLHL13, KLHL14, KLHL15, KLHL17, KLHL18, KLHL2, KLHL20, KLHL21, KLHL22, KLHL23, KLHL24, KLHL25, KLHL26, KLHL27, KLHL28, KLHL29, KLHL3, KLHL30, KLHL31, KLHL32, KLHL34, KLHL36, KLHL38, KLHL4, KLHL41, KLHL42, KLHL5, KLHL7, KLHL8, KLHL9, LITAF, LNX1, LONRF1, LRR1, LRRC41, LRSAM1, LTN1, MAGEA6, MAGEB4, MALT1, MAP3K1, MARCHF1, MARCHF10, MARCHF11, MARCHF2, MARCHF3, MARCHF4, MARCHF5, MARCHF6, MARCHF7, MARCHF8, MARCHF9, MBD3L1, MDM2, MDM4, MED8, MEX3C, MGRN1, MIB1, MIB2, MID1, MID2, MKRN1, MKRN2, MKRN3, MNAT1, MPND, MSL2, MUL1, MYC, MYCBP2, MYLIP, MYSM1, NACC1, NAE1, NANOGNB, NEDD4, NEDD4L, NEURL1, NEURL1B, NEURL2, NEURL3, NFX1, NHLRC1, NLE1, NOSIP, NSMCE1, NSMCE2, NUP43, OSTM1, OTUB1, OTUB2, OTUD1, OTUD4, OTUD5, OTUD6A, OTUD6B, OTUD7A, OTUD7B, OTULIN, PAFAH1B1, PARP11, PCGF1, PCGF2, PDE4D, PDLIM2, PDZRN3, PDZRN4, PELI1, PELI2, PELI3, PEX10, PEX12, PEX2, PHIP, PIAS1, PIAS2, PIAS3, PIAS4, PJA1, PJA2, PML, POC1B, PPIL2, PPM1D, PRC1, PRKN, PRPF19, PSMD14, PWP1, RAB40A, RAB40B, RAB40C, RABGEF1, RACK1, RAD18, RAG1, RANBP2, RASD2, RBBP4, RBBP5, RBBP6, RBBP7, RBCK1, RBX1, RC3H1, RC3H2, RCBTB1, RCHY1, RFFL, RFPL4A, RFWD3, RHOBTB1, RHOBTB2, RHOBTB3, RICTOR, RING1, RLIM, RMND5B, RNF10, RNF103, RNF11, RNF111, RNF113A, RNF113B, RNF114, RNF115, RNF121, RNF122, RNF123, RNF125, RNF126, RNF128, RNF13, RNF130, RNF133, RNF135, RNF138, RNF139, RNF14, RNF141, RNF144A, RNF144B, RNF145, RNF146, RNF149, RNF150, RNF151, RNF152, RNF166, RNF167, RNF168, RNF169, RNF170, RNF175, RNF180, RNF181, RNF182, RNF185, RNF186, RNF187, RNF19A, RNF19B, RNF2, RNF20, RNF208, RNF213, RNF216, RNF217, RNF220, RNF24, RNF25, RNF26, RNF31, RNF34, RNF38, RNF4, RNF40, RNF41, RNF43, RNF44, RNF5, RNF6, RNF7, RNF8, RNFT1, RPL12, RPL14, RPL18, RPL19, RPL24, RPL27, RPL3, RPL37, RPL4, RPL7, RWDD3, SART1, SH3RF1, SH3RF2, SH3RF3, SHPRH, SIAH1, SIAH2, SKIC8, SKP2, SMU1, SMURF1, SMURF2, SNRNP40, SOCS1, SOCS2, SOCS3, SOCS4, SOCS5, SOCS6, SOCS7, SPOP, SPSB1, SPSB2, SPSB3, SPSB4, STAMBP, STAMBPL1, STC1, STUB1, SYVN1, TAF1D, TBL1X, TBL1XR1, TLE1, TLE2, TLE3, TMF1, TNFAIP1, TNFAIP3, TOPORS, TRAF2, TRAF3, TRAF3IP2, TRAF4, TRAF5, TRAF6, TRAF7, TRAIP, TRIM11, TRIM13, TRIM15, TRIM17, TRIM2, TRIM21, TRIM22, TRIM23, TRIM24, TRIM25, TRIM26, TRIM27, TRIM28, TRIM3, TRIM31, TRIM32, TRIM33, TRIM34, TRIM35, TRIM36, TRIM37, TRIM38, TRIM39, TRIM4, TRIM40, TRIM41, TRIM43B, TRIM45, TRIM46, TRIM47, TRIM5, TRIM50, TRIM51, TRIM54, TRIM56, TRIM58, TRIM59, TRIM6, TRIM62, TRIM63, TRIM65, TRIM68, TRIM69, TRIM71, TRIM72, TRIM73, TRIM74, TRIM8, TRIM9, TRIML1, TRIML2, TRIP12, TRPC4AP, TSG101, TTC3, TULP4, UBA3, UBAC1, UBE2A, UBE2B, UBE2C, UBE2D1, UBE2D2, UBE2D3, UBE2D4, UBE2E1, UBE2E2, UBE2E3, UBE2F, UBE2G1, UBE2G2, UBE2H, UBE2I, UBE2J1, UBE2J2, UBE2K, UBE2L3, UBE2L6, UBE2M, UBE2N, UBE2O, UBE2Q1, UBE2Q2, UBE2QL1, UBE2R2, UBE2S, UBE2T, UBE2U, UBE2V1, UBE2V2, UBE2W, UBE2Z, UBE3A, UBE3B, UBE3C, UBE3D, UBE4A, UBE4B, UBOX5, UBR1, UBR2, UBR3, UBR4, UBR5, UBR7, UCHL1, UCHL3, UCHL5, UEVLD, UFC1, UFL1, UHRF1, UHRF2, UNKL, USP1, USP10, USP11, USP12, USP13, USP14, USP15, USP16, USP17L2, USP17L26, USP19, USP2, USP20, USP21, USP22, USP24, USP25, USP26, USP28, USP29, USP3, USP30, USP31, USP32, USP33, USP34, USP35, USP36, USP37, USP38, USP4, USP40, USP42, USP43, USP44, USP45, USP46, USP47, USP48, USP49, USP5, USP50, USP51, USP54, USP6, USP7, USP8, USP9X, USP9Y, USPL1, VCPIP1, VHL, VPS18, VPS41, WDR12, WDR26, WDR5, WDR53, WDR59, WDR5B, WDR76, WDR82, WDSUB1, WDTC1, WSB1, WSB2, WWP1, WWP2, XIAP, YOD1, ZBTB16, ZBTB18, ZC3HC1, ZFP91, ZMIZ1, ZMIZ2, ZNRF1, ZNRF2, ZNRF3, ZNRF4, ZRANB1, ZSWIM2
